Paper: PMC6598102
Gene lists read by software from the paper's tables and supplementary files (Rummagene). Names were converted to human gene symbols, whatever the organism studied; row order is not kept.

Column: thc-27-thc199009.nxml--Lasso
Caption: As see from the Table **3**  The selected genes of different penalized methods in the GSE22210XISTLATDNASE1L1IL1BBCL2L2MESTNFKB1DAB2IPESR2APC
Genes (9): BCL2L2 DNASE1L1 AFP IL1B NFKB1 HDAC9 LAT ESR2 LAMC1

Column: thc-27-thc199009.nxml--Unnamed_2
Caption: As see from the Table **3**  The selected genes of different penalized methods in the GSE22210XISTLATDNASE1L1IL1BBCL2L2MESTNFKB1DAB2IPESR2APC
Genes (9): IL1B TGFA LAT HDAC9 BCL2L2 GNMT HLA-DQA2 CD44 CDKN1A

Column: thc-27-thc199009.nxml--Elastic_net
Caption: As see from the Table **3**  The selected genes of different penalized methods in the GSE22210XISTLATDNASE1L1IL1BBCL2L2MESTNFKB1DAB2IPESR2APC
Genes (9): CCND1 SERPINB2 HLA-DQA2 LAT RASGRF1 IL1B IMPACT NFKB1 TGFA

Column: thc-27-thc199009.nxml--SCAD
Caption: As see from the Table **3**  The selected genes of different penalized methods in the GSE22210XISTLATDNASE1L1IL1BBCL2L2MESTNFKB1DAB2IPESR2APC
Genes (9): NFKB1 IL1B PTH1R LAT ESR2 CD44 CCND1 HLA-DQA2 GNMT

Column: thc-27-thc199009.nxml--Log-sum
Caption: As see from the Table **3**  The selected genes of different penalized methods in the GSE22210XISTLATDNASE1L1IL1BBCL2L2MESTNFKB1DAB2IPESR2APC
Genes (9): NFKB1 ESR2 IL1B MEST LAT BCL2L2 DNASE1L1 DAB2IP APC
